Paper: PMC8076628
Source: Rummagene, which extracts columns of genes from supplementary tables. Genes are given as human symbols even where the study used another organism, and not in the table's order.

Column: bmjopen-2021-050189.nxml--S_no
Caption: knowledge about COVID-19. Only one-fourth of them (23.5%) had a good knowledge (figure 2). **Table 2**  Knowledge about COVID-19 among secondary school students in Gondar city, Northwest Ethiopia, 2021 (N=370)WrongK1K2K3K4K5K6K7K8K9K10K11K12K13K14K15K16K17
Genes (11): KRT1, KRT10, KRT14, KRT15, KRT16, KRT17, KRT3, KRT4, KRT5, KRT7, KRT9
